Paper: PMC4835098
Source: Rummagene, which extracts columns of genes from supplementary tables. Genes are given as human symbols even where the study used another organism, and not in the table's order.

Column: pone.0154007.s001.xlsx-Corrected_S1_Table-Unnamed_2
Caption: There is an error in **S1 Table**  Results from the high throughput siRNA.This table lists the genes included in the siRNA library alongside the gene accession number and the median Z scores from three replicate screens for each cell line.(XLSX)  Click here for additional data file
Genes (772): AAK1 ABL1 ABL2 ACVR1 ACVR1B ACVR1C ACVR2A ACVR2B ACVRL1 ADCK1 ADCK2 ADCK5 ADK ADPGK AGK AK1 AK3 AK4 AK5 AK7 AKT1 AKT2 AKT3 ALDH18A1 ALK ALPK1 ALPK2 ALPK3 AMER1 AMHR2 ANKK1 APC ARAF ATM ATP23 ATR AURKA AURKB AURKC AXL BCKDK BCR BLK BLM BMP2K BMPR1A BMPR1B BMPR2 BMX BRAF BRCA1 BRCA2 BRD2 BRD3 BRD4 BRDT BRIP1 BRSK1 BRSK2 BTK BUB1 BUB1B C8orf44-SGK3 CALM1 CALM2 CALM3 CAMK1 CAMK1D CAMK1G CAMK2A CAMK2B CAMK2D CAMK2G CAMK2N1 CAMK4 CAMKK1 CAMKK2 CAMKV CASK CDADC1 CDC42BPA CDC42BPB CDC42BPG CDC7 CDC73 CDH1 CDK1 CDK10 CDK11A CDK11B CDK12 CDK13 CDK14 CDK15 CDK16 CDK17 CDK18 CDK19 CDK2 CDK20 CDK3 CDK4 CDK5 CDK5R1 CDK5R2 CDK6 CDK7 CDK8 CDK9 CDKL1 CDKL2 CDKL3 CDKL4 CDKL5 CDKN1A CDKN1B CDKN1C CDKN2A CDKN2B CDKN2C CDKN2D CERK CERT1 CHEK1 CHEK2 CHKA CHKB CHUK CIB2 CILK1 CIT CKB CKM CKMT1B CKMT2 CKS1B CKS2 CLK1 CLK2 CLK3 CLK4 CMPK1 COASY COMMD3 COQ8B CPNE3 CRIM1 CRKL CSF1R CSK CSNK1A1L CSNK1D CSNK1E CSNK1G1 CSNK1G2 CSNK1G3 CSNK2A1 CSNK2A2 CSNK2B CYLD DAPK1 DAPK2 DAPK3 DBF4 DCK DCLK1 DCLK2 DCLK3 DDB2 DDR1 DDR2 DGKA DGKB DGKD DGKG DGKH DGKI DGKK DGKQ DGUOK DLG1 DLG2 DLG3 DLG4 DMPK DSTYK DTYMK DUSP21 DYRK1A DYRK1B DYRK2 DYRK3 DYRK4 EEF2K EFNA3 EFNA4 EFNA5 EFNB3 EGFR EIF2AK1 EIF2AK2 EIF2AK3 EIF2AK4 ELP1 EP300 EPHA1 EPHA10 EPHA2 EPHA3 EPHA4 EPHA5 EPHA6 EPHA7 EPHA8 EPHB1 EPHB2 EPHB3 EPHB4 EPHB6 ERBB2 ERBB3 ERBB4 ERCC2 ERCC3 ERCC4 ERCC5 ERN1 ERN2 ESS2 ETNK1 ETNK2 EXOSC10 EXT1 EXT2 FANCA FANCC FANCD2 FANCE FANCF FANCG FAS FASTK FBXW7 FCSK FER FES FGFR1 FGFR2 FGFR3 FGFR4 FGFRL1 FGR FH FLCN FLT1 FLT3 FLT4 FN3K FN3KRP FPGT-TNNI3K FRK FXN FYN GAK GALK1 GALK2 GCK GK GK2 GNE GOLGA5 GPC3 GRK1 GRK2 GRK3 GRK4 GRK5 GRK6 GRK7 GSK3A GSK3B GTF2H1 GUCY2C GUCY2D GUCY2F GUK1 HASPIN HCK HIPK1 HIPK2 HIPK3 HIPK4 HK1 HK2 HK3 HNF1A HSPB8 HUNK HUS1 IGF1R IGF2R IKBKB IKBKE IKBKG IKZF1 ILK INSR INSRR IP6K1 IP6K2 IP6K3 IPMK IPPK IRAK1 IRAK2 IRAK3 IRAK4 ITK ITPK1 ITPKA ITPKB ITPKC JAK1 JAK2 JAK3 KALRN KCNH2 KCNH8 KDR KHK KIT KLF6 KSR1 KSR2 LATS1 LATS2 LCK LIMK1 LIMK2 LMBR1 LMTK1 LMTK2 LMTK3 LRRK1 LRRK2 LTK LYN MAGI1 MAGI2 MAGI3 MAK MAP2K1 MAP2K2 MAP2K3 MAP2K4 MAP2K5 MAP2K6 MAP2K7 MAP3K1 MAP3K10 MAP3K11 MAP3K12 MAP3K13 MAP3K14 MAP3K15 MAP3K19 MAP3K2 MAP3K20 MAP3K21 MAP3K3 MAP3K4 MAP3K5 MAP3K6 MAP3K7 MAP3K8 MAP3K9 MAP4K1 MAP4K2 MAP4K3 MAP4K4 MAP4K5 MAPK1 MAPK10 MAPK11 MAPK12 MAPK13 MAPK14 MAPK15 MAPK3 MAPK4 MAPK6 MAPK7 MAPK8 MAPK9 MAPKAPK2 MAPKAPK3 MAPKAPK5 MARK1 MARK2 MARK3 MARK4 MAST1 MAST2 MAST3 MAST4 MASTL MATK MELK MEN1 MERTK MET MINK1 MKNK1 MKNK2 MLH1 MLKL MOK MOS MPP1 MPP2 MPP3 MSH2 MSH6 MST1R MTOR MUSK MUTYH MVK MYLK MYLK2 MYLK3 MYLK4 MYO3A MYO3B N4BP2 NADK NAGK NBN NEK1 NEK10 NEK11 NEK2 NEK3 NEK4 NEK5 NEK6 NEK7 NEK8 NEK9 NF1 NF2 NIM1K NLK NME1 NME1-NME2 NME3 NME4 NME5 NME6 NME7 NPR2 NRBP1 NRBP2 NRK NTRK1 NTRK2 NTRK3 NUAK1 NUAK2 NUCKS1 NUP62 OBSCN OXSR1 PACSIN1 PAK1 PAK2 PAK3 PAK4 PAK5 PAK6 PALB2 PANK1 PANK2 PANK3 PANK4 PAPSS1 PAPSS2 PASK PBK PCK1 PCK2 PDGFRA PDGFRB PDGFRL PDIK1L PDK1 PDK2 PDK3 PDK4 PDPK1 PDXK PEAK1 PFKFB1 PFKFB2 PFKFB3 PFKFB4 PFKL PFKM PFKP PGK1 PGK2 PHKA1 PHKA2 PHKB PHKG2 PHOX2B PI4K2A PI4K2B PI4KA PI4KB PIK3C2A PIK3C2B PIK3C2G PIK3C3 PIK3CA PIK3CB PIK3CD PIK3CG PIK3R1 PIK3R2 PIK3R3 PIK3R4 PIK3R5 PIKFYVE PIM1 PIM2 PIM3 PINK1 PIP4K2A PIP4K2B PIP4K2C PIP5K1A PIP5K1B PIP5K1C PIP5KL1 PKDCC PKIA PKIB PKLR PKM PKMYT1 PKN1 PKN2 PKN3 PLK1 PLK2 PLK3 PLK4 PMS1 PMS2 PMVK PNCK PNKP POMK PRAG1 PRKAA1 PRKAA2 PRKAB1 PRKAB2 PRKACA PRKACB PRKACG PRKAG1 PRKAG2 PRKAG3 PRKAR1A PRKAR1B PRKAR2A PRKAR2B PRKCA PRKCB PRKCD PRKCE PRKCG PRKCH PRKCI PRKCQ PRKCSH PRKCZ PRKD1 PRKD2 PRKD3 PRKDC PRKG1 PRKG2 PRKX PRPS1 PRPS1L1 PRPS2 PSKH1 PSKH2 PSTK PTCH1 PTEN PTK2 PTK2B PTK6 PTK7 PXK RAF1 RB1 RBKS RECQL4 RELA RET RFK RIOK1 RIOK2 RIOK3 RIPK1 RIPK2 RIPK3 RIPK4 RNASEL ROCK1 ROCK2 ROR1 ROR2 ROS1 RPS6KA1 RPS6KA2 RPS6KA3 RPS6KA4 RPS6KA5 RPS6KA6 RPS6KB1 RPS6KB2 RPS6KC1 RPS6KL1 RSKR RYK SBDS SBK1 SCYL1 SCYL3 SDHB SDHC SDHD SGK1 SGK2 SHPK SIK1 SIK2 SIK3 SKAP1 SLK SMAD4 SMARCB1 SMG1 SNRK SOCS1 SPEG SPHK1 SPHK2 SRC SRMS SRP72 SRPK1 SRPK2 SRPK3 STK10 STK11 STK16 STK17A STK17B STK24 STK25 STK26 STK3 STK31 STK32A STK32B STK32C STK33 STK35 STK36 STK38 STK38L STK39 STK4 STK40 STKLD1 STRADA STRADB STYK1 SUFU SYK TAB1 TAF1 TAF1L TAOK1 TAOK2 TAOK3 TBCK TBK1 TEC TEK TESK1 TESK2 TEX14 TGFBR1 TGFBR2 TGFBR3 THNSL1 TJP2 TK2 TLK1 TLK2 TNIK TNK1 TNK2 TP53 TP53RK TPD52L3 TPK1 TRIB1 TRIB2 TRIB3 TRIM27 TRIO TRPM6 TRPM7 TSC1 TSC2 TSKS TSSK1B TSSK3 TSSK4 TSSK6 TTBK1 TTBK2 TTK TWF1 TWF2 TYK2 TYRO3 UCK1 UCK2 UCKL1 UHMK1 ULK1 ULK2 ULK3 ULK4 VHL VRK1 VRK2 VRK3 WAS WEE1 WHR1 WNK1 WNK2 WNK3 WNK4 WRN WT1 XPA XPC XYLB YES1 ZAP70

Column: pone.0154007.s001.xlsx-Corrected_S1_Table-Unnamed_3
Genes (751): AAK1 ABL1 ABL2 ACVR1 ACVR1B ACVR1C ACVR2A ACVR2B ACVRL1 ADCK1 ADCK2 ADK ADPGK AGK AK1 AK3 AK4 AK5 AK7 AKT1 AKT2 AKT3 ALDH18A1 ALK ALPK1 ALPK2 ALPK3 AMER1 AMHR2 ANKK1 APC ARAF ATM ATR AURKA AURKB AURKC AXL BCKDK BCR BLK BLM BMP2K BMPR1A BMPR1B BMPR2 BMX BRAF BRCA1 BRCA2 BRD3 BRD4 BRDT BRIP1 BRSK1 BRSK2 BTK BUB1 BUB1B CALM1 CALM2 CALM3 CAMK1 CAMK1D CAMK1G CAMK2A CAMK2B CAMK2D CAMK2G CAMK2N1 CAMK4 CAMKK1 CAMKK2 CAMKV CASK CDADC1 CDC42BPA CDC42BPB CDC42BPG CDC7 CDC73 CDH1 CDK1 CDK10 CDK11A CDK11B CDK12 CDK13 CDK14 CDK15 CDK16 CDK17 CDK18 CDK19 CDK2 CDK20 CDK3 CDK4 CDK5 CDK5R1 CDK5R2 CDK6 CDK7 CDK8 CDK9 CDKL1 CDKL2 CDKL3 CDKL4 CDKL5 CDKN1A CDKN1B CDKN1C CDKN2A CDKN2B CDKN2C CDKN2D CERK CERT1 CHEK1 CHEK2 CHKA CHKB CHUK CIB2 CILK1 CIT CKB CKM CKMT1B CKMT2 CKS1B CKS2 CLK1 CLK3 CLK4 CMPK1 COASY COMMD3 COQ8B CPNE3 CRKL CSF1R CSK CSNK1A1L CSNK1D CSNK1E CSNK1G1 CSNK1G2 CSNK1G3 CSNK2A1 CSNK2A2 CYLD DAPK1 DAPK2 DAPK3 DBF4 DCK DCLK1 DCLK2 DCLK3 DDB2 DDR2 DGKA DGKB DGKD DGKG DGKH DGKI DGKQ DGUOK DLG1 DLG2 DLG3 DLG4 DMPK DSTYK DTYMK DUSP21 DYRK1A DYRK1B DYRK2 DYRK3 DYRK4 EEF2K EFNA3 EFNA4 EFNA5 EFNB3 EGFR EIF2AK1 EIF2AK2 EIF2AK3 EIF2AK4 ELP1 EP300 EPHA1 EPHA10 EPHA2 EPHA3 EPHA4 EPHA5 EPHA6 EPHA7 EPHA8 EPHB1 EPHB2 EPHB3 EPHB4 ERBB2 ERBB3 ERBB4 ERCC2 ERCC3 ERCC4 ERCC5 ERN1 ERN2 ESS2 ETNK1 ETNK2 EXOSC10 EXT1 EXT2 FANCA FANCC FANCD2 FANCE FANCF FANCG FAS FASTK FBXW7 FCSK FER FES FGFR1 FGFR2 FGFR3 FGFR4 FGFRL1 FGR FH FLCN FLT1 FLT3 FLT4 FN3K FN3KRP FPGT-TNNI3K FRK FXN FYN GAK GALK1 GALK2 GCK GK GK2 GNE GOLGA5 GPC3 GRK1 GRK2 GRK3 GRK4 GRK5 GRK6 GRK7 GSK3A GSK3B GTF2H1 GUCY2C GUCY2D GUCY2F GUK1 HASPIN HCK HIPK1 HIPK2 HIPK3 HIPK4 HK1 HK2 HK3 HNF1A HSPB8 HUNK HUS1 IGF1R IGF2R IKBKB IKZF1 ILK INSR INSRR IP6K1 IP6K2 IP6K3 IPMK IPPK IRAK1 IRAK2 IRAK3 IRAK4 ITK ITPK1 ITPKA ITPKB ITPKC JAK1 JAK2 JAK3 KALRN KCNH2 KCNH8 KDR KHK KIT KLF6 KSR1 KSR2 LATS1 LATS2 LCK LIMK1 LIMK2 LMBR1 LMTK1 LMTK2 LMTK3 LRRK1 LRRK2 LTK LYN MAGI1 MAGI2 MAGI3 MAK MAP2K1 MAP2K2 MAP2K3 MAP2K4 MAP2K5 MAP2K6 MAP2K7 MAP3K1 MAP3K10 MAP3K11 MAP3K12 MAP3K13 MAP3K14 MAP3K15 MAP3K19 MAP3K2 MAP3K20 MAP3K21 MAP3K3 MAP3K4 MAP3K5 MAP3K6 MAP3K7 MAP3K8 MAP3K9 MAP4K1 MAP4K2 MAP4K3 MAP4K4 MAP4K5 MAPK1 MAPK10 MAPK11 MAPK12 MAPK13 MAPK14 MAPK15 MAPK3 MAPK4 MAPK6 MAPK7 MAPK8 MAPK9 MAPKAPK2 MAPKAPK3 MAPKAPK5 MARK1 MARK2 MARK3 MARK4 MAST1 MAST2 MAST3 MAST4 MASTL MATK MELK MEN1 MERTK MET MINK1 MKNK1 MKNK2 MLH1 MLKL MOK MOS MPP1 MPP2 MPP3 MSH2 MSH6 MST1R MTOR MUSK MUTYH MVK MYLK MYLK2 MYLK3 MYLK4 MYO3A MYO3B N4BP2 NADK NAGK NBN NEK1 NEK10 NEK11 NEK2 NEK3 NEK4 NEK5 NEK6 NEK7 NEK8 NEK9 NF1 NF2 NIM1K NLK NME1 NME2 NME3 NME4 NME5 NME6 NME7 NPR2 NRBP1 NRK NTRK1 NTRK2 NTRK3 NUAK1 NUAK2 NUCKS1 NUP62 OBSCN OXSR1 PACSIN1 PAK1 PAK2 PAK3 PAK4 PAK5 PALB2 PANK1 PANK2 PANK3 PANK4 PAPSS1 PAPSS2 PASK PBK PCK1 PCK2 PDGFRA PDGFRB PDGFRL PDIK1L PDK1 PDK2 PDK3 PDK4 PDPK1 PDXK PEAK1 PFKFB1 PFKFB2 PFKFB3 PFKFB4 PFKL PFKM PFKP PGK1 PGK2 PHKA1 PHKA2 PHKB PHKG2 PHOX2B PI4K2A PI4K2B PI4KA PI4KB PIK3C2A PIK3C2B PIK3C2G PIK3C3 PIK3CA PIK3CB PIK3CD PIK3CG PIK3R1 PIK3R2 PIK3R3 PIK3R4 PIK3R5 PIKFYVE PIM1 PIM2 PIM3 PINK1 PIP4K2A PIP4K2C PIP5K1A PIP5K1B PIP5K1C PIP5KL1 PKDCC PKIA PKIB PKM PKMYT1 PKN1 PKN2 PKN3 PLK1 PLK2 PLK3 PLK4 PMS1 PMS2 PMVK PNCK PNKP POMK PRKAA1 PRKAA2 PRKAB1 PRKAB2 PRKACA PRKACB PRKACG PRKAG1 PRKAG2 PRKAG3 PRKAR1A PRKAR1B PRKAR2A PRKAR2B PRKCA PRKCB PRKCD PRKCE PRKCG PRKCH PRKCI PRKCQ PRKCSH PRKCZ PRKD1 PRKD2 PRKD3 PRKDC PRKG1 PRKG2 PRKX PRPS1 PRPS1L1 PRPS2 PSKH1 PSKH2 PSTK PTCH1 PTEN PTK2 PTK2B PTK6 PTK7 PXK RAF1 RB1 RBKS RECQL4 RELA RET RFK RIOK1 RIOK2 RIOK3 RIPK1 RIPK2 RIPK3 RIPK4 RNASEL ROCK1 ROCK2 ROR1 ROR2 ROS1 RPS6KA1 RPS6KA2 RPS6KA3 RPS6KA4 RPS6KA5 RPS6KA6 RPS6KB1 RPS6KB2 RPS6KC1 RPS6KL1 RSKR RYK SBDS SBK1 SCYL1 SCYL3 SDHB SDHC SDHD SGK1 SGK2 SIK1 SIK2 SIK3 SKAP1 SLK SMAD4 SMARCB1 SMG1 SNRK SOCS1 SPEG SPHK1 SPHK2 SRC SRMS SRP72 SRPK1 SRPK2 SRPK3 STK10 STK11 STK16 STK17A STK17B STK24 STK25 STK26 STK3 STK31 STK32A STK32B STK32C STK33 STK35 STK36 STK38 STK38L STK39 STK4 STK40 STRADA STRADB STYK1 SUFU SYK TAB1 TAF1 TAF1L TAOK1 TAOK2 TAOK3 TBCK TBK1 TEC TEK TESK1 TESK2 TEX14 TGFBR1 TGFBR2 TGFBR3 THNSL1 TJP2 TK2 TLK1 TLK2 TNIK TNK1 TNK2 TP53 TP53RK TPD52L3 TPK1 TRIB1 TRIB2 TRIB3 TRIO TRPM6 TRPM7 TSC1 TSC2 TSKS TSSK1B TSSK3 TSSK4 TSSK6 TTBK1 TTBK2 TTK TWF1 TWF2 TYK2 TYRO3 UCK1 UCK2 UCKL1 UHMK1 ULK1 ULK2 ULK3 ULK4 VHL VRK1 VRK2 VRK3 WAS WEE1 WNK1 WNK2 WNK3 WNK4 WRN WT1 XPA XPC XYLB YES1 ZAP70
